Paper: PMC5514786
Gene lists read by software from the paper's tables and supplementary files (Rummagene). Names were converted to human gene symbols, whatever the organism studied; row order is not kept.

Column: v1.xml-Table_1-Hugonomenclature
Genes (14): RCOR1, SMARCA2, SS18, ACTL6B, ARID2, SMARCC2, PHF10, SMARCC1, ACTL6A, SS18L1, DPF3, SMARCD1, SMARCA4, SMARCE1
